Source: Rummagene, which extracts columns of genes from supplementary tables. Genes are given as human symbols even where the study used another organism, and not in the table's order.

Genes (5): CD52 CD19 TNFRSF8 CD22 CD33
Column: fonc-03-00106.nxml--Target
Caption: for pediatric patients in association with chemotherapy, such as anti-CD52 [Alemtuzumab (Law et al., 20**1**]  The list represents a selection of the main trials for each single agent for novel approaches in pediatric hematological malignancies in the field of mAbs and derivatesCD19CD19+ CD3CD20CD22CD30CD33CD52

Paper: PMC3639447
